Paper: PMC6280586
Source: Rummagene, which extracts columns of genes from supplementary tables. Genes are given as human symbols even where the study used another organism, and not in the table's order.

Column: EC-18-0345.nxml--Putative_targets_involved_in_human_labor
Caption: might target other pro-labor genes. The results of this analysis may be found in **Table 2**  Select microRNA genes stimulated by VDR, their mature RNAs and putative target genes involved in initiation of human laborSTAT3, PTAFRPTGS2 (COX-2)OXTR, MMP2MMP2IL8TNFCRHMMP9
Genes (5): TNF, MMP2, MMP9, CXCL8, CRH
